Paper: PMC10086260
Source: Rummagene, which extracts columns of genes from supplementary tables. Genes are given as human symbols even where the study used another organism, and not in the table's order.

Column: fneur-14-1129470.nxml--Unnamed_0
Caption: the identified hub genes, we checked their association with AD in the Alzheimer's database. **Table 2**  The convergent functional genomic (CFG) result of hub genesLCKZAP70CD44CD2CD3ECXCL8SNAP25HIST1H3JIL12RB2STAT4
Genes (10): CD3E IL12RB2 CXCL8 CD2 CD44 STAT4 H3C12 ZAP70 SNAP25 LCK
